Paper: PMC2785840
Source: Rummagene, which extracts columns of genes from supplementary tables. Genes are given as human symbols even where the study used another organism, and not in the table's order.

Column: 1471-2164-10-535-S1.XLS-identified_genes-Unnamed_1
Caption: We analyze the seven datasets using the Mc.TGD. With 5-fold cross validation, (τ**1**)  Additional file 1Genes identified using the Mc.TGD. The additional file contains information on all genes identified using the Mc.TGD: UniGene, gene names, and estimated regression coefficients  Click here for file
Genes (52): ACO1 ATP5MF CCNF CLDN4 CPSF1 CTNND1 DCLRE1A DHRS12 DHX29 DR1 EIF3E EMC2 FAP GABPA GNAS GPX3 GSK3B GUK1 HAT1 IL33R ITGA1 JMJD1C KIF3A KISS1 LMO7 MARCHF7 MT1F MT1H NCOR1 NEU1 PDGFA PIP5K1B PSMB2 RAP2A RBP4 RCAN1 RELA RPA3 SEM1 SKIC3 SLC38A6 SLC67A2 SLPI SNRPE SPINT2 SRPK2 SRPX STX3 SUB1 TSPAN7 TXNIP ZC3H15
